Paper: PMC11121490
Gene lists read by software from the paper's tables and supplementary files (Rummagene). Names were converted to human gene symbols, whatever the organism studied; row order is not kept.

Column: ijms-25-05427.nxml-Table_1-Unnamed_0
Genes (15): ACKR1, ADAMTS7, BCL11A, BCR, CRYL1, ELMO1, GATM, HBG2, HMOX1, MYH9, NOS3, SNX17, TMEM60, VWF, WNT7A

Column: ijms-25-05427.nxml-Table_2-Unnamed_0
Genes (15): A1CF, ACE, ACKR1, AGGF1, BCR, CD163, CRYL1, CUBN, CYP4B1, HMOX1, LRP1B, MYH9, PKD1L2, SYPL2, TOR2A
